Source: Rummagene, which extracts columns of genes from supplementary tables. Genes are given as human symbols even where the study used another organism, and not in the table's order.

Genes (6): ANKRD27 IQGAP1 IRAK4 SLC2A13 TAMM41 WNT10B
Column: ncomms11173-s3.xlsx-Suppl_Table2_customGeneSets_gmt-Unnamed_514
Caption: Supplementary Data 2Brain disorders gene sets and genes. Differentially expressed gene lists were mined from the indicated publication or PubMed identifier (PMID)

Genes (6): DOK4 GLI3 HAMP IQGAP2 MAPK9 RUNDC3B
Column: ncomms11173-s3.xlsx-Suppl_Table2_customGeneSets_gmt-Unnamed_515
Caption: Supplementary Data 2Brain disorders gene sets and genes. Differentially expressed gene lists were mined from the indicated publication or PubMed identifier (PMID)

Genes (6): DMTN FBXO45 IRAK1 NR4A1 NRBP2 NUPR1
Column: ncomms11173-s3.xlsx-Suppl_Table2_customGeneSets_gmt-Unnamed_516
Caption: Supplementary Data 2Brain disorders gene sets and genes. Differentially expressed gene lists were mined from the indicated publication or PubMed identifier (PMID)

Genes (5): DHRS7 IRAK4 SANBR ZC3HC1 ZFYVE9
Column: ncomms11173-s3.xlsx-Suppl_Table2_customGeneSets_gmt-Unnamed_517
Caption: Supplementary Data 2Brain disorders gene sets and genes. Differentially expressed gene lists were mined from the indicated publication or PubMed identifier (PMID)

Genes (6): ADRA1D ID3 IRF3 MED1 RHBG SELENOI
Column: ncomms11173-s3.xlsx-Suppl_Table2_customGeneSets_gmt-Unnamed_518
Caption: Supplementary Data 2Brain disorders gene sets and genes. Differentially expressed gene lists were mined from the indicated publication or PubMed identifier (PMID)

Genes (6): IRF7 RIMS3 SIL1 SNRPN TNIP2 ZEB1
Column: ncomms11173-s3.xlsx-Suppl_Table2_customGeneSets_gmt-Unnamed_519
Caption: Supplementary Data 2Brain disorders gene sets and genes. Differentially expressed gene lists were mined from the indicated publication or PubMed identifier (PMID)

Genes (6): IRS2 LAT2 MRPS17 PEX6 RAP1B SNAP25
Column: ncomms11173-s3.xlsx-Suppl_Table2_customGeneSets_gmt-Unnamed_520
Caption: Supplementary Data 2Brain disorders gene sets and genes. Differentially expressed gene lists were mined from the indicated publication or PubMed identifier (PMID)

Genes (6): APBB2 ISLR LETMD1 PEX3 TMEM145 TRIP10
Column: ncomms11173-s3.xlsx-Suppl_Table2_customGeneSets_gmt-Unnamed_521
Caption: Supplementary Data 2Brain disorders gene sets and genes. Differentially expressed gene lists were mined from the indicated publication or PubMed identifier (PMID)

Genes (5): FYRD1 H3-3B ITGA1 RUNDC1 SVOP
Column: ncomms11173-s3.xlsx-Suppl_Table2_customGeneSets_gmt-Unnamed_522
Caption: Supplementary Data 2Brain disorders gene sets and genes. Differentially expressed gene lists were mined from the indicated publication or PubMed identifier (PMID)

Genes (6): ITGA10 KDELR2 LARS1 NEXMIF RSPO2 VSTM2B
Column: ncomms11173-s3.xlsx-Suppl_Table2_customGeneSets_gmt-Unnamed_523
Caption: Supplementary Data 2Brain disorders gene sets and genes. Differentially expressed gene lists were mined from the indicated publication or PubMed identifier (PMID)

Genes (6): ABCA1 ARVCF COL17A1 ITGA6 ROGDI TDRKH
Column: ncomms11173-s3.xlsx-Suppl_Table2_customGeneSets_gmt-Unnamed_524
Caption: Supplementary Data 2Brain disorders gene sets and genes. Differentially expressed gene lists were mined from the indicated publication or PubMed identifier (PMID)

Genes (6): CCDC177 GGT5 GNG10 ITGA7 PPT1 UBP1
Column: ncomms11173-s3.xlsx-Suppl_Table2_customGeneSets_gmt-Unnamed_525
Caption: Supplementary Data 2Brain disorders gene sets and genes. Differentially expressed gene lists were mined from the indicated publication or PubMed identifier (PMID)

Genes (6): ADAP2 GCN1 ITGB4 SEZ6 THOP1 TMEM178A
Column: ncomms11173-s3.xlsx-Suppl_Table2_customGeneSets_gmt-Unnamed_526
Caption: Supplementary Data 2Brain disorders gene sets and genes. Differentially expressed gene lists were mined from the indicated publication or PubMed identifier (PMID)

Genes (5): CSRNP3 ITGB5 LHB MAPK1 NIT2
Column: ncomms11173-s3.xlsx-Suppl_Table2_customGeneSets_gmt-Unnamed_527
Caption: Supplementary Data 2Brain disorders gene sets and genes. Differentially expressed gene lists were mined from the indicated publication or PubMed identifier (PMID)

Genes (6): APOC1 CACNA2D1 COTL1 ITGB8 PPIA WDR1
Column: ncomms11173-s3.xlsx-Suppl_Table2_customGeneSets_gmt-Unnamed_528
Caption: Supplementary Data 2Brain disorders gene sets and genes. Differentially expressed gene lists were mined from the indicated publication or PubMed identifier (PMID)

Genes (6): CTSA ITIH4 PLIN3 RAB40B ROM1 TRIM54
Column: ncomms11173-s3.xlsx-Suppl_Table2_customGeneSets_gmt-Unnamed_529
Caption: Supplementary Data 2Brain disorders gene sets and genes. Differentially expressed gene lists were mined from the indicated publication or PubMed identifier (PMID)

Genes (6): FAM110A FAT3 GEMIN5 ITPK1 MLLT10 TSKU
Column: ncomms11173-s3.xlsx-Suppl_Table2_customGeneSets_gmt-Unnamed_530
Caption: Supplementary Data 2Brain disorders gene sets and genes. Differentially expressed gene lists were mined from the indicated publication or PubMed identifier (PMID)

Genes (6): COX7A1 ITPKB JAGN1 KLHL28 MAP2 TIMP3
Column: ncomms11173-s3.xlsx-Suppl_Table2_customGeneSets_gmt-Unnamed_531
Caption: Supplementary Data 2Brain disorders gene sets and genes. Differentially expressed gene lists were mined from the indicated publication or PubMed identifier (PMID)

Genes (5): COL4A1 ITPKC LZTR1 MYOZ3 RAPGEFL1
Column: ncomms11173-s3.xlsx-Suppl_Table2_customGeneSets_gmt-Unnamed_532
Caption: Supplementary Data 2Brain disorders gene sets and genes. Differentially expressed gene lists were mined from the indicated publication or PubMed identifier (PMID)

Genes (6): BEX1 DTX3 GPER1 ITSN1 SGTA SOX4
Column: ncomms11173-s3.xlsx-Suppl_Table2_customGeneSets_gmt-Unnamed_533
Caption: Supplementary Data 2Brain disorders gene sets and genes. Differentially expressed gene lists were mined from the indicated publication or PubMed identifier (PMID)

Genes (6): CBX5 CRIPTO CYB561 FBXW5 JAK3 UPF1
Column: ncomms11173-s3.xlsx-Suppl_Table2_customGeneSets_gmt-Unnamed_534
Caption: Supplementary Data 2Brain disorders gene sets and genes. Differentially expressed gene lists were mined from the indicated publication or PubMed identifier (PMID)

Genes (5): ALDH16A1 AP3B2 EIF5A2 JRK SYNGR3
Column: ncomms11173-s3.xlsx-Suppl_Table2_customGeneSets_gmt-Unnamed_535
Caption: Supplementary Data 2Brain disorders gene sets and genes. Differentially expressed gene lists were mined from the indicated publication or PubMed identifier (PMID)

Genes (5): ACAD9 IFI35 IGSF3 JUN PHAX
Column: ncomms11173-s3.xlsx-Suppl_Table2_customGeneSets_gmt-Unnamed_536
Caption: Supplementary Data 2Brain disorders gene sets and genes. Differentially expressed gene lists were mined from the indicated publication or PubMed identifier (PMID)

Genes (5): B3GALNT1 GTF2E2 JUND RPS6KL1 ZMAT4
Column: ncomms11173-s3.xlsx-Suppl_Table2_customGeneSets_gmt-Unnamed_537
Caption: Supplementary Data 2Brain disorders gene sets and genes. Differentially expressed gene lists were mined from the indicated publication or PubMed identifier (PMID)

Genes (5): CXCL16 KCNA6 LNP1 RIMKLA SMYD3
Column: ncomms11173-s3.xlsx-Suppl_Table2_customGeneSets_gmt-Unnamed_538
Caption: Supplementary Data 2Brain disorders gene sets and genes. Differentially expressed gene lists were mined from the indicated publication or PubMed identifier (PMID)

Genes (5): AP1AR HDGF IGLON5 KCNJ14 OAS2
Column: ncomms11173-s3.xlsx-Suppl_Table2_customGeneSets_gmt-Unnamed_539
Caption: Supplementary Data 2Brain disorders gene sets and genes. Differentially expressed gene lists were mined from the indicated publication or PubMed identifier (PMID)

Genes (5): BORCS8 FIG4 KCNJ15 PAK4 VPS35
Column: ncomms11173-s3.xlsx-Suppl_Table2_customGeneSets_gmt-Unnamed_540
Caption: Supplementary Data 2Brain disorders gene sets and genes. Differentially expressed gene lists were mined from the indicated publication or PubMed identifier (PMID)

Genes (5): ARHGEF9 BSDC1 IFIT3 KCNK10 USP19
Column: ncomms11173-s3.xlsx-Suppl_Table2_customGeneSets_gmt-Unnamed_541
Caption: Supplementary Data 2Brain disorders gene sets and genes. Differentially expressed gene lists were mined from the indicated publication or PubMed identifier (PMID)

Genes (5): ABTB1 GRAMD1A KCNK5 LMBR1 QPRT
Column: ncomms11173-s3.xlsx-Suppl_Table2_customGeneSets_gmt-Unnamed_542
Caption: Supplementary Data 2Brain disorders gene sets and genes. Differentially expressed gene lists were mined from the indicated publication or PubMed identifier (PMID)

Genes (5): CAMK4 HSF1 KCNMB4 KIF17 TMEM158
Column: ncomms11173-s3.xlsx-Suppl_Table2_customGeneSets_gmt-Unnamed_543
Caption: Supplementary Data 2Brain disorders gene sets and genes. Differentially expressed gene lists were mined from the indicated publication or PubMed identifier (PMID)

Genes (5): BMAL1 COPS8 IARS1 KCNN3 MLC1
Column: ncomms11173-s3.xlsx-Suppl_Table2_customGeneSets_gmt-Unnamed_544
Caption: Supplementary Data 2Brain disorders gene sets and genes. Differentially expressed gene lists were mined from the indicated publication or PubMed identifier (PMID)

Genes (5): ATP6V1E1 GRM3 KHDRBS1 MAPRE3 RIGI
Column: ncomms11173-s3.xlsx-Suppl_Table2_customGeneSets_gmt-Unnamed_545
Caption: Supplementary Data 2Brain disorders gene sets and genes. Differentially expressed gene lists were mined from the indicated publication or PubMed identifier (PMID)

Genes (5): ARHGEF10 CDKL2 HAUS4 KHSRP SEMA6C
Column: ncomms11173-s3.xlsx-Suppl_Table2_customGeneSets_gmt-Unnamed_546
Caption: Supplementary Data 2Brain disorders gene sets and genes. Differentially expressed gene lists were mined from the indicated publication or PubMed identifier (PMID)

Genes (5): HIGD1A KIF13B NAGA PPFIA3 ZMAT2
Column: ncomms11173-s3.xlsx-Suppl_Table2_customGeneSets_gmt-Unnamed_547
Caption: Supplementary Data 2Brain disorders gene sets and genes. Differentially expressed gene lists were mined from the indicated publication or PubMed identifier (PMID)

Genes (5): GTF2A1 KIF14 KRT222 LRRC56 WASF2
Column: ncomms11173-s3.xlsx-Suppl_Table2_customGeneSets_gmt-Unnamed_548
Caption: Supplementary Data 2Brain disorders gene sets and genes. Differentially expressed gene lists were mined from the indicated publication or PubMed identifier (PMID)

Genes (5): CDKN2A IPO4 KIF3B TXNDC16 WNT10B
Column: ncomms11173-s3.xlsx-Suppl_Table2_customGeneSets_gmt-Unnamed_549
Caption: Supplementary Data 2Brain disorders gene sets and genes. Differentially expressed gene lists were mined from the indicated publication or PubMed identifier (PMID)

Genes (5): ATG16L1 KIF5B RNFT1 ZBTB7B ZNF395
Column: ncomms11173-s3.xlsx-Suppl_Table2_customGeneSets_gmt-Unnamed_550
Caption: Supplementary Data 2Brain disorders gene sets and genes. Differentially expressed gene lists were mined from the indicated publication or PubMed identifier (PMID)

Genes (5): BTN3A1 ELOVL4 KITLG MAN2B2 ULK3
Column: ncomms11173-s3.xlsx-Suppl_Table2_customGeneSets_gmt-Unnamed_551
Caption: Supplementary Data 2Brain disorders gene sets and genes. Differentially expressed gene lists were mined from the indicated publication or PubMed identifier (PMID)

Genes (5): GALM KLF1 MAP4K2 PDE7B PKNOX2
Column: ncomms11173-s3.xlsx-Suppl_Table2_customGeneSets_gmt-Unnamed_552
Caption: Supplementary Data 2Brain disorders gene sets and genes. Differentially expressed gene lists were mined from the indicated publication or PubMed identifier (PMID)

Genes (5): DERL1 DPY19L2 GPX4 KLF2 PLCXD1
Column: ncomms11173-s3.xlsx-Suppl_Table2_customGeneSets_gmt-Unnamed_553
Caption: Supplementary Data 2Brain disorders gene sets and genes. Differentially expressed gene lists were mined from the indicated publication or PubMed identifier (PMID)

Genes (5): BIRC2 KLF7 MARK1 PPP2R2B PRPS2
Column: ncomms11173-s3.xlsx-Suppl_Table2_customGeneSets_gmt-Unnamed_555
Caption: Supplementary Data 2Brain disorders gene sets and genes. Differentially expressed gene lists were mined from the indicated publication or PubMed identifier (PMID)

Genes (5): CNOT6 KLK13 LIN7B MX2 PPP2R5D
Column: ncomms11173-s3.xlsx-Suppl_Table2_customGeneSets_gmt-Unnamed_556
Caption: Supplementary Data 2Brain disorders gene sets and genes. Differentially expressed gene lists were mined from the indicated publication or PubMed identifier (PMID)

Genes (5): ACSL1 ANKS1B DGKZ IDH1 KPNA1
Column: ncomms11173-s3.xlsx-Suppl_Table2_customGeneSets_gmt-Unnamed_557
Caption: Supplementary Data 2Brain disorders gene sets and genes. Differentially expressed gene lists were mined from the indicated publication or PubMed identifier (PMID)

Genes (5): AFTPH ECHDC3 HABP4 KPNA6 TMEM14A
Column: ncomms11173-s3.xlsx-Suppl_Table2_customGeneSets_gmt-Unnamed_558
Caption: Supplementary Data 2Brain disorders gene sets and genes. Differentially expressed gene lists were mined from the indicated publication or PubMed identifier (PMID)

Genes (5): GPRASP1 KPNB1 NR1H3 OLFM1 TRAM1
Column: ncomms11173-s3.xlsx-Suppl_Table2_customGeneSets_gmt-Unnamed_559
Caption: Supplementary Data 2Brain disorders gene sets and genes. Differentially expressed gene lists were mined from the indicated publication or PubMed identifier (PMID)

Genes (5): CDIN1 ELL2 KTN1 PREP RHBDD2
Column: ncomms11173-s3.xlsx-Suppl_Table2_customGeneSets_gmt-Unnamed_560
Caption: Supplementary Data 2Brain disorders gene sets and genes. Differentially expressed gene lists were mined from the indicated publication or PubMed identifier (PMID)

Genes (5): GPATCH4 IFI44L LAMA2 NDUFA9 PODXL2
Column: ncomms11173-s3.xlsx-Suppl_Table2_customGeneSets_gmt-Unnamed_561
Caption: Supplementary Data 2Brain disorders gene sets and genes. Differentially expressed gene lists were mined from the indicated publication or PubMed identifier (PMID)

Genes (5): LAMC1 MIDN NIFK PPP1R7 ST3GAL2
Column: ncomms11173-s3.xlsx-Suppl_Table2_customGeneSets_gmt-Unnamed_563
Caption: Supplementary Data 2Brain disorders gene sets and genes. Differentially expressed gene lists were mined from the indicated publication or PubMed identifier (PMID)

Genes (5): ACTN1 BST2 CGREF1 LAMP1 SEZ6L2
Column: ncomms11173-s3.xlsx-Suppl_Table2_customGeneSets_gmt-Unnamed_564
Caption: Supplementary Data 2Brain disorders gene sets and genes. Differentially expressed gene lists were mined from the indicated publication or PubMed identifier (PMID)

Genes (5): GNAO1 LARGE1 METTL9 TESC ZNF480
Column: ncomms11173-s3.xlsx-Suppl_Table2_customGeneSets_gmt-Unnamed_565
Caption: Supplementary Data 2Brain disorders gene sets and genes. Differentially expressed gene lists were mined from the indicated publication or PubMed identifier (PMID)

Genes (5): ASPNAT CYC1 GUCD1 LATS1 NEDD4L
Column: ncomms11173-s3.xlsx-Suppl_Table2_customGeneSets_gmt-Unnamed_566
Caption: Supplementary Data 2Brain disorders gene sets and genes. Differentially expressed gene lists were mined from the indicated publication or PubMed identifier (PMID)

Genes (5): ABHD8 GLT8D2 LDLR PYROXD2 SRCIN1
Column: ncomms11173-s3.xlsx-Suppl_Table2_customGeneSets_gmt-Unnamed_567
Caption: Supplementary Data 2Brain disorders gene sets and genes. Differentially expressed gene lists were mined from the indicated publication or PubMed identifier (PMID)

Genes (5): CBFA2T3 CYRIA LEF1 PATL1 SLC9A6
Column: ncomms11173-s3.xlsx-Suppl_Table2_customGeneSets_gmt-Unnamed_568
Caption: Supplementary Data 2Brain disorders gene sets and genes. Differentially expressed gene lists were mined from the indicated publication or PubMed identifier (PMID)

Genes (5): ANO6 GNG2 KLC1 LGALS3BP LRRTM1
Column: ncomms11173-s3.xlsx-Suppl_Table2_customGeneSets_gmt-Unnamed_569
Caption: Supplementary Data 2Brain disorders gene sets and genes. Differentially expressed gene lists were mined from the indicated publication or PubMed identifier (PMID)

Genes (5): LGALS9 NDFIP2 NEDD8 PPP1CA TAPT1
Column: ncomms11173-s3.xlsx-Suppl_Table2_customGeneSets_gmt-Unnamed_570
Caption: Supplementary Data 2Brain disorders gene sets and genes. Differentially expressed gene lists were mined from the indicated publication or PubMed identifier (PMID)

Genes (5): CCND3 GNB5 LHX3 MTPN PTPRD
Column: ncomms11173-s3.xlsx-Suppl_Table2_customGeneSets_gmt-Unnamed_571
Caption: Supplementary Data 2Brain disorders gene sets and genes. Differentially expressed gene lists were mined from the indicated publication or PubMed identifier (PMID)

Genes (5): AMPD1 LIFR PPP1R13B PSD4 SERP2
Column: ncomms11173-s3.xlsx-Suppl_Table2_customGeneSets_gmt-Unnamed_572
Caption: Supplementary Data 2Brain disorders gene sets and genes. Differentially expressed gene lists were mined from the indicated publication or PubMed identifier (PMID)

Genes (5): BMERB1 DKK3 FHL2 LILRA2 PLAUR
Column: ncomms11173-s3.xlsx-Suppl_Table2_customGeneSets_gmt-Unnamed_573
Caption: Supplementary Data 2Brain disorders gene sets and genes. Differentially expressed gene lists were mined from the indicated publication or PubMed identifier (PMID)

Genes (5): CANT1 EXTL2 LIMD1 MSH6 ST6GAL2
Column: ncomms11173-s3.xlsx-Suppl_Table2_customGeneSets_gmt-Unnamed_574
Caption: Supplementary Data 2Brain disorders gene sets and genes. Differentially expressed gene lists were mined from the indicated publication or PubMed identifier (PMID)

Genes (5): APLNR DNAJC27 LIMK2 RSU1 ZNF25
Column: ncomms11173-s3.xlsx-Suppl_Table2_customGeneSets_gmt-Unnamed_575
Caption: Supplementary Data 2Brain disorders gene sets and genes. Differentially expressed gene lists were mined from the indicated publication or PubMed identifier (PMID)

Genes (5): AGK CSTB DSTN LIPG SCN1B
Column: ncomms11173-s3.xlsx-Suppl_Table2_customGeneSets_gmt-Unnamed_576
Caption: Supplementary Data 2Brain disorders gene sets and genes. Differentially expressed gene lists were mined from the indicated publication or PubMed identifier (PMID)

Genes (5): LLGL2 MPPED2 NRSN1 PALLD RHOV
Column: ncomms11173-s3.xlsx-Suppl_Table2_customGeneSets_gmt-Unnamed_577
Caption: Supplementary Data 2Brain disorders gene sets and genes. Differentially expressed gene lists were mined from the indicated publication or PubMed identifier (PMID)

Genes (5): ANXA5 CASK LMNA TAMALIN TCEAL6
Column: ncomms11173-s3.xlsx-Suppl_Table2_customGeneSets_gmt-Unnamed_578
Caption: Supplementary Data 2Brain disorders gene sets and genes. Differentially expressed gene lists were mined from the indicated publication or PubMed identifier (PMID)

Genes (5): GSTA4 LMNB1 PYGB SELENOI TRIM21
Column: ncomms11173-s3.xlsx-Suppl_Table2_customGeneSets_gmt-Unnamed_579
Caption: Supplementary Data 2Brain disorders gene sets and genes. Differentially expressed gene lists were mined from the indicated publication or PubMed identifier (PMID)

Genes (5): ARMCX4 EXD2 LPIN1 PDPN TOMM20
Column: ncomms11173-s3.xlsx-Suppl_Table2_customGeneSets_gmt-Unnamed_580
Caption: Supplementary Data 2Brain disorders gene sets and genes. Differentially expressed gene lists were mined from the indicated publication or PubMed identifier (PMID)

Genes (5): BMPER DNM3 FBXW2 LPL MCCC2
Column: ncomms11173-s3.xlsx-Suppl_Table2_customGeneSets_gmt-Unnamed_581
Caption: Supplementary Data 2Brain disorders gene sets and genes. Differentially expressed gene lists were mined from the indicated publication or PubMed identifier (PMID)

Genes (5): CBFB LPP PPP2R2C STAG3 YKT6
Column: ncomms11173-s3.xlsx-Suppl_Table2_customGeneSets_gmt-Unnamed_582
Caption: Supplementary Data 2Brain disorders gene sets and genes. Differentially expressed gene lists were mined from the indicated publication or PubMed identifier (PMID)

Genes (5): COPS6 GIT2 LRP10 S100A10 SYT1
Column: ncomms11173-s3.xlsx-Suppl_Table2_customGeneSets_gmt-Unnamed_583
Caption: Supplementary Data 2Brain disorders gene sets and genes. Differentially expressed gene lists were mined from the indicated publication or PubMed identifier (PMID)

Genes (5): ANKRD39 DCAKD LRP4 SEH1L TRIM8
Column: ncomms11173-s3.xlsx-Suppl_Table2_customGeneSets_gmt-Unnamed_584
Caption: Supplementary Data 2Brain disorders gene sets and genes. Differentially expressed gene lists were mined from the indicated publication or PubMed identifier (PMID)

Genes (5): ABHD14A LRRN1 RHOC TMEM63B UQCRC2
Column: ncomms11173-s3.xlsx-Suppl_Table2_customGeneSets_gmt-Unnamed_588
Caption: Supplementary Data 2Brain disorders gene sets and genes. Differentially expressed gene lists were mined from the indicated publication or PubMed identifier (PMID)

Genes (5): DCLK1 FIBP LSM5 PSMB8 TMEM242
Column: ncomms11173-s3.xlsx-Suppl_Table2_customGeneSets_gmt-Unnamed_589
Caption: Supplementary Data 2Brain disorders gene sets and genes. Differentially expressed gene lists were mined from the indicated publication or PubMed identifier (PMID)

Genes (5): ITGB8 LTBP2 NCAM1 PAIP1 SLC22A17
Column: ncomms11173-s3.xlsx-Suppl_Table2_customGeneSets_gmt-Unnamed_591
Caption: Supplementary Data 2Brain disorders gene sets and genes. Differentially expressed gene lists were mined from the indicated publication or PubMed identifier (PMID)

Genes (5): ABCB6 B4GALT4 EI24 LZTR1 PPP1R7
Column: ncomms11173-s3.xlsx-Suppl_Table2_customGeneSets_gmt-Unnamed_593
Caption: Supplementary Data 2Brain disorders gene sets and genes. Differentially expressed gene lists were mined from the indicated publication or PubMed identifier (PMID)

Genes (5): CLIP4 MAB21L2 MAD2L2 PTGR3 R3HDM1
Column: ncomms11173-s3.xlsx-Suppl_Table2_customGeneSets_gmt-Unnamed_594
Caption: Supplementary Data 2Brain disorders gene sets and genes. Differentially expressed gene lists were mined from the indicated publication or PubMed identifier (PMID)

Genes (5): AP1B1 GYPC MACF1 PSEN2 RNF207
Column: ncomms11173-s3.xlsx-Suppl_Table2_customGeneSets_gmt-Unnamed_595
Caption: Supplementary Data 2Brain disorders gene sets and genes. Differentially expressed gene lists were mined from the indicated publication or PubMed identifier (PMID)

Genes (5): FAM149B1 MAFB MDP1 OCIAD1 YBX3
Column: ncomms11173-s3.xlsx-Suppl_Table2_customGeneSets_gmt-Unnamed_597
Caption: Supplementary Data 2Brain disorders gene sets and genes. Differentially expressed gene lists were mined from the indicated publication or PubMed identifier (PMID)

Genes (5): DOP1A MAFF PDZD4 SLC39A10 TMED10
Column: ncomms11173-s3.xlsx-Suppl_Table2_customGeneSets_gmt-Unnamed_598
Caption: Supplementary Data 2Brain disorders gene sets and genes. Differentially expressed gene lists were mined from the indicated publication or PubMed identifier (PMID)

Genes (5): ELAVL1 FKBP15 GLRX2 MAFG TRO
Column: ncomms11173-s3.xlsx-Suppl_Table2_customGeneSets_gmt-Unnamed_599
Caption: Supplementary Data 2Brain disorders gene sets and genes. Differentially expressed gene lists were mined from the indicated publication or PubMed identifier (PMID)

Genes (5): ATP6V0A1 CPT1C KLHL17 MAGEB2 MYL12A
Column: ncomms11173-s3.xlsx-Suppl_Table2_customGeneSets_gmt-Unnamed_600
Caption: Supplementary Data 2Brain disorders gene sets and genes. Differentially expressed gene lists were mined from the indicated publication or PubMed identifier (PMID)

Genes (5): ACAT1 CTSZ MALT1 MPP1 NELL1
Column: ncomms11173-s3.xlsx-Suppl_Table2_customGeneSets_gmt-Unnamed_601
Caption: Supplementary Data 2Brain disorders gene sets and genes. Differentially expressed gene lists were mined from the indicated publication or PubMed identifier (PMID)

Genes (5): ATRN CD59 KIFAP3 MAN1B1 NAB2
Column: ncomms11173-s3.xlsx-Suppl_Table2_customGeneSets_gmt-Unnamed_602
Caption: Supplementary Data 2Brain disorders gene sets and genes. Differentially expressed gene lists were mined from the indicated publication or PubMed identifier (PMID)

Genes (5): CPE MAN2A2 SMARCC2 ST6GALNAC4 UCHL5
Column: ncomms11173-s3.xlsx-Suppl_Table2_customGeneSets_gmt-Unnamed_603
Caption: Supplementary Data 2Brain disorders gene sets and genes. Differentially expressed gene lists were mined from the indicated publication or PubMed identifier (PMID)

Genes (5): CIB2 CTSD DYNLL2 MAN2B1 SLC24A3
Column: ncomms11173-s3.xlsx-Suppl_Table2_customGeneSets_gmt-Unnamed_604
Caption: Supplementary Data 2Brain disorders gene sets and genes. Differentially expressed gene lists were mined from the indicated publication or PubMed identifier (PMID)

Genes (5): C17orf107 MAP2K2 RELCH SNAP23 ZMYND8
Column: ncomms11173-s3.xlsx-Suppl_Table2_customGeneSets_gmt-Unnamed_605
Caption: Supplementary Data 2Brain disorders gene sets and genes. Differentially expressed gene lists were mined from the indicated publication or PubMed identifier (PMID)

Genes (5): CLVS1 DYNC1I2 MAP2K3 NME1 NRCAM
Column: ncomms11173-s3.xlsx-Suppl_Table2_customGeneSets_gmt-Unnamed_606
Caption: Supplementary Data 2Brain disorders gene sets and genes. Differentially expressed gene lists were mined from the indicated publication or PubMed identifier (PMID)

Genes (5): LGALS3BP MAP2K7 OCIAD1 PARP2 RPUSD3
Column: ncomms11173-s3.xlsx-Suppl_Table2_customGeneSets_gmt-Unnamed_607
Caption: Supplementary Data 2Brain disorders gene sets and genes. Differentially expressed gene lists were mined from the indicated publication or PubMed identifier (PMID)

Genes (5): CHAF1A EXOSC5 MAP3K11 NELFCD SLC48A1
Column: ncomms11173-s3.xlsx-Suppl_Table2_customGeneSets_gmt-Unnamed_608
Caption: Supplementary Data 2Brain disorders gene sets and genes. Differentially expressed gene lists were mined from the indicated publication or PubMed identifier (PMID)

Genes (5): BECN1 FOCAD MAP3K3 TK1 TTC9B
Column: ncomms11173-s3.xlsx-Suppl_Table2_customGeneSets_gmt-Unnamed_610
Caption: Supplementary Data 2Brain disorders gene sets and genes. Differentially expressed gene lists were mined from the indicated publication or PubMed identifier (PMID)

Genes (5): CBARP CCDC50 MAP4 NT5C3B REXO2
Column: ncomms11173-s3.xlsx-Suppl_Table2_customGeneSets_gmt-Unnamed_611
Caption: Supplementary Data 2Brain disorders gene sets and genes. Differentially expressed gene lists were mined from the indicated publication or PubMed identifier (PMID)

Genes (5): ANXA1 MAP7 MMD2 MPND PASK
Column: ncomms11173-s3.xlsx-Suppl_Table2_customGeneSets_gmt-Unnamed_612
Caption: Supplementary Data 2Brain disorders gene sets and genes. Differentially expressed gene lists were mined from the indicated publication or PubMed identifier (PMID)

Genes (5): MAPK12 NDEL1 SCLY TGFB1I1 YWHAZ
Column: ncomms11173-s3.xlsx-Suppl_Table2_customGeneSets_gmt-Unnamed_614
Caption: Supplementary Data 2Brain disorders gene sets and genes. Differentially expressed gene lists were mined from the indicated publication or PubMed identifier (PMID)

Genes (5): ACP1 G6PD MAPKAPK2 SFXN1 STRBP
Column: ncomms11173-s3.xlsx-Suppl_Table2_customGeneSets_gmt-Unnamed_615
Caption: Supplementary Data 2Brain disorders gene sets and genes. Differentially expressed gene lists were mined from the indicated publication or PubMed identifier (PMID)

Genes (5): BSG DNAJC12 FMN1 MARK3 TAGLN2
Column: ncomms11173-s3.xlsx-Suppl_Table2_customGeneSets_gmt-Unnamed_616
Caption: Supplementary Data 2Brain disorders gene sets and genes. Differentially expressed gene lists were mined from the indicated publication or PubMed identifier (PMID)

Paper: PMC4821887 (part 8 of 8)
